Source: Rummagene, which extracts columns of genes from supplementary tables. Genes are given as human symbols even where the study used another organism, and not in the table's order.

Genes (5): CFHR3, CFH, CFHR1, CFHR4, KCNT2
Column: SJI-102-e70073-s001.pdf-19-CFHR3

Genes (23): MAN1B1, CFHR2, MYCT1, TST, NAGLU, ZDHHC4, ULBP2, GLT8D1, OTOR, KIRREL1, CFHR1, PRLR, F13B, RPS6KA1, CFHR5, DYNLT3, NDUFS4, RIPPLY3, SCRN3, CFH, AKR1B10, UGT2B15, LRP1B
Column: SJI-102-e70073-s001.pdf-20-Unnamed_0

Genes (6): PRLR, OTOR, RIPPLY3, LILRA5, CFHR1, NAGLU
Column: SJI-102-e70073-s001.pdf-21-CFH

Paper: PMC12660060
